Gene lists read by software from the paper's tables and supplementary files (Rummagene). Names were converted to human gene symbols, whatever the organism studied; row order is not kept.

Genes (6): C2, C5, C6, C4A, C7, C3
Column: v1.xml-Table_2-Unnamed_0

Genes (6): PRB3, GPANK1, F3, F2, BAG6, C6orf47
Column: v1.xml-Table_4-Unnamed_0

Paper: PMC9974930
